Source: Rummagene, which extracts columns of genes from supplementary tables. Genes are given as human symbols even where the study used another organism, and not in the table's order.

Genes (11): CUL1, DCAF11, FBXO30, FBXO7, POMP, PSMG1, PSMG2, RNF123, SKP1, UBE2O, UBR3
Column: EMS206527-supplement-Document_S1__Figures_S1_S9_.pdf-1-KCMF1; EMS206527-supplement-Document_S2__Article_plus_supplemental_information__.pdf-28-KCMF1

Genes (151): ACACA, ALOX15, ATXN2L, BAG6, BLVRB, CA2, CAD, CALCOCO1, CAMP, CAT, CCT2, CCT3, CCT4, CCT5, CCT6A, CCT7, CCT8, CKM, CLTC, CLUH, CUL1, CUL2, DCAF11, DDB1, DIAPH2, DNAJA2, DNAJA4, DNAJB2, DNAJB4, DNAJC7, EEF1A1, ELF1, ELOA, ELOB, FBXO30, FBXO7, GAPDH, HBA1, HBB, HECTD3, HNRNPH1, HNRNPH3, HSPA2, HSPA9, IPO5, IREB2, KCMF1, KPNB1, KRT32, KRT34, KRT85, METAP2, MKRN1, NAP1L1, NAP1L4, NDE1, PCBP1, PCMT1, POMP, PPAT, PPP6C, PPP6R1, PPP6R3, PSMA1, PSMA2, PSMA3, PSMA4, PSMA5, PSMA6, PSMA8, PSMB1, PSMB10, PSMB2, PSMB3, PSMB4, PSMB5, PSMB6, PSMB7, PSMB8, PSMB9, PSMC1, PSMC2, PSMC3, PSMC4, PSMC5, PSMC6, PSMD1, PSMD11, PSMD12, PSMD13, PSMD14, PSMD2, PSMD3, PSMD4, PSMD6, PSMD7, PSME1, PSME2, PSMF1, PSMG1, PSMG2, RAB1A, RABGAP1L, RNF123, RPA1, RPA2, RPA3, RPL10, RPL14, RPL17, RPL18, RPL21, RPL27, RPL3, RPLP1, RPLP2, RPS13, RPS15, RPS20, RPS28, RPS3A, RPS5, RPSA, RUVBL1, RUVBL2, SEC13, SKP1, SLFN14, SNCA, STIP1, TCP1, TFRC, TIMM8B, TRIM58, TUBA4A, TUBB4A, UBE2O, UBL4A, UBR1, UBR2, UBR3, UBR4, UCHL5, USP15, USP9X, VCP, VPS13C, YTHDF2, YTHDF3, YWHAE, ZZEF1
Column: EMS206527-supplement-Table_S1_.xlsx-Data_for_Fig_2A_and_S2-Gene_name

Paper: PMC7617804
